Gene lists read by software from the paper's tables and supplementary files (Rummagene). Names were converted to human gene symbols, whatever the organism studied; row order is not kept.

Genes (13): AGBL1, COL8A2, FEN1, GRHL2, LIG3, LOXHD1, NEIL1, OVOL2, RAD51, SLC4A11, TCF4, XRCC1, ZEB1
Column: v1.xml-Table_2-Gene

Genes (7): CLU, FGF2, SNAI1, SNAI2, TGFBI, ZEB1, ZEB2
Column: v1.xml-Table_3-Gene

Paper: PMC8044020
